Gene lists read by software from the paper's tables and supplementary files (Rummagene). Names were converted to human gene symbols, whatever the organism studied; row order is not kept.

Genes (684): ABCA10 ABCA5 ABTB3 ACKR3 ACOT7 ACSS1 ACTA2 ACTC1 ACVR2A ADAMTS3 ADAMTS5 ADAMTS9 ADGRD1 ADH1B ADM ADM2 ADRA2A ADRB2 ADTRP AFF3 AJUBA ALPK2 ANGPT1 ANKRD9 ANLN ANP32E ANPEP ANXA3 APBA1 APOBEC3B ARHGAP11A ARHGAP11B ARHGAP22 ARHGAP26 ARHGAP28 ARHGEF39 ARID5B ARL6IP1 ARMC9 ARRDC3 ASF1B ASPM ASPN ASS1 ATAD2 ATAD5 ATP6V1G3 AURKA AURKB B3GALT2 BAMBI BCL11A BCL2L12 BCL7A BIRC5 BLM BMAL2 BORA BRCA1 BRCA2 BRI3BP BRINP1 BRIP1 BUB1 BUB1B C11orf87 C1QTNF2 C1orf198 C21orf58 C9orf40 CABLES2 CALCOCO1 CALD1 CCDC102B CCDC15 CCDC150 CCDC170 CCDC34 CCL2 CCN4 CCN5 CCNA2 CCNB1 CCNB2 CCND1 CCNF CD274 CDC20 CDC25A CDC25C CDC45 CDCA2 CDCA3 CDCA4 CDCA5 CDCA7 CDCA8 CDCP1 CDK1 CDK2 CDKN2D CDKN3 CDT1 CEBPD CEMIP CENPA CENPE CENPF CENPH CENPI CENPK CENPM CENPN CENPO CENPT CENPW CEP128 CEP152 CEP170 CEP55 CFAP20DC CH25H CHAF1A CHAF1B CHN1 CHTF18 CIP2A CIT CITED2 CITED4 CKAP2 CKAP2L CKS1B CKS2 CLIC2 CLIC3 CLN6 CLSPN CNIH3 COL13A1 COL17A1 COL3A1 COL5A2 COL6A6 CORO2B CPB1 CPEB1 CSE1L CSMD2 CSRP2 CXCL5 CYP1B1 CYS1 DAAM2 DAB1 DAPK1 DBF4B DCBLD2 DCHS2 DDIAS DDIT3 DDX11 DEPDC1 DEPDC1B DHFR DHRS3 DIAPH3 DKK2 DLGAP5 DNMT1 DNMT3B DPF1 DSE DTL E2F1 E2F2 E2F7 E2F8 EBF2 EBP ECM2 ECT2 EDN1 EFEMP1 EFNB2 EFR3B EGR2 ELOVL6 EME1 EMP2 ENC1 EPHB1 EPHB6 EPOR ERCC6L ESCO2 ESM1 ESPL1 ESYT3 ETV1 ETV4 EXO1 EZH2 F3 FAM110A FAM111A FAM111B FAM161A FAM180A FANCA FANCD2 FANCG FANCI FAT4 FBXO32 FBXO43 FBXO5 FEN1 FGF10 FGF14 FGF2 FGF5 FGF9 FGFR2 FIGNL1 FIRRM FKBP5 FOSL1 FOXM1 FOXRED2 FRAS1 FRMD4B FZD8 GABARAPL1 GARIN1A GAS2L3 GBP1 GDNF GEN1 GINS1 GINS2 GINS3 GINS4 GLRX GMNN GPR3 GPR37 GPR68 GPRIN1 GRAMD1B GRAMD1C GRP GSTCD GTSE1 H1-1 H1-2 H1-3 H1-4 H1-5 H2AC11 H2AC12 H2AC13 H2AC14 H2AC15 H2AC16 H2AC21 H2AC4 H2AC8 H2AX H2BC11 H2BC12 H2BC13 H2BC14 H2BC15 H2BC17 H2BC18 H2BC21 H2BC26 H2BC3 H2BC5 H2BC9 H3C1 H3C10 H3C11 H3C12 H3C13 H3C2 H3C3 H3C4 H3C7 H3C8 H4C1 H4C11 H4C12 H4C13 H4C2 H4C3 H4C4 H4C5 H4C8 HAS2 HASPIN HAUS5 HAUS8 HBEGF HELLS HIRIP3 HIVEP3 HJURP HMGA1 HMGA2 HMGB2 HMGB3 HMMR HOXB4 HPRT1 HR HROB HSPB3 ID2 ID4 IFIT2 IGF1 IL13RA2 IL15 IL16 IL6 INCENP INHBE INMT IQGAP3 IRAG1 ITGA11 ITGA2 ITGB8 ITIH5 ITPKA ITPR3 JADE2 JAG1 KCNC4 KCNH1 KDM7A KIAA1549L KIF11 KIF14 KIF15 KIF18A KIF18B KIF20A KIF20B KIF22 KIF23 KIF24 KIF2C KIF4A KIFC1 KLHL24 KNL1 KNSTRN KNTC1 KPNA2 KREMEN1 KRT7 KSR2 L3MBTL3 LBH LIG1 LIMA1 LIMCH1 LMCD1 LMNB1 LMNB2 LMOD1 LPAR3 LPXN LRATD2 LRIG3 LRP8 LRRC32 LRRC45 LRRC8C LURAP1L MAD2L1 MAP3K8 MASTL MATCAP1 MCM10 MCM2 MCM3 MCM4 MCM5 MCM7 MCM8 MEDAG MELK MEST MFSD2B MGARP MKI67 MKX MMD MMP1 MMRN2 MND1 MNS1 MPP4 MREG MT1M MT2A MTBP MTCL2 MTFR2 MTHFD1 MXD3 MYBL2 MYEF2 MYH15 MYH2 NCALD NCAPD2 NCAPD3 NCAPG NCAPG2 NCAPH NCEH1 NDC1 NDC80 NEDD9 NEIL3 NEK2 NEK7 NEMP1 NES NETO2 NEURL1B NLGN1 NNMT NR1D1 NRM NSD2 NTM NUDT18 NUF2 NUPR1 NUSAP1 OIP5 OLFML2B OLR1 OMD OPCML ORC1 ORC6 PAK1 PAK4 PALLD PARPBP PASK PBK PCDH7 PCLAF PCNA PDE1C PDE3A PDE5A PDGFD PGP PHACTR3 PHF19 PIK3R3 PIMREG PIR PKIA PKMYT1 PKN3 PLAC8 PLAT PLAU PLAUR PLK1 PLK4 PLPPR4 PLXDC2 PLXNA4 PLXNC1 PNP POC1A PODXL POLA1 POLA2 POLD1 POLE POLE2 POLQ POU2F2 PRC1 PRDM8 PRICKLE1 PRIM1 PRKG2 PRLR PRR11 PRRX1 PSD4 PSMC3IP PSRC1 PTGER2 PTPN22 PTTG1 PTX3 PXK RAB11FIP2 RAB38 RAB39B RABGAP1 RACGAP1 RAD51AP1 RAD54B RAD54L RADX RANGAP1 RASGRP3 RBL1 RBM14 RBPJ RDH10 RECQL4 REEP4 RFC2 RFC3 RFC5 RFWD3 RFX8 RGS17 RGS20 RHEBL1 RHOBTB1 RMI2 RNASEH2A RNF144B RNF150 RNF26 RNF41 RPS6KA1 RRM1 RRM2 RTTN RUMY2 RUMY4 SAC3D1 SACK1D SAPCD2 SCARA3 SCUBE3 SDC1 SDC2 SEMA3D SEMA7A SERPINB2 SERPINH1 SERTAD4 SF3A2 SGCD SGCG SGO1 SGO2 SH3TC2 SHCBP1 SIGLEC15 SIPA1L2 SIPA1L3 SKA1 SKA3 SLC19A1 SLC20A1 SLC29A1 SLC6A15 SLC7A11 SLC9A9 SLCO4A1 SMAGP SMC1A SMC2 SMC4 SMTN SNX18 SORBS2 SPAG5 SPARC SPC24 SPC25 SPRY2 SRGAP3 SSX2IP STAC STARD8 STIL STMN1 STRIP2 STX1A SULF2 SUV39H1 SYNE2 SYNPO2 SYTL2 TACC3 TAFA5 TBX3 TCF19 TCP11L2 TEDC1 TEDC2 TEK TGFB3 TGM2 THBD THBS1 THRB THSD4 TICRR TIMELESS TIPE1 TIPE3 TJP2 TK1 TM4SF1 TMEM150A TMEM154 TMEM158 TMEM200A TMEM45A TMEM51 TMEM97 TMPO TNFSF18 TOP2A TOR4A TOX TOX2 TPD52L1 TPX2 TRAPPC6A TRIB3 TRIP13 TROAP TSC22D3 TTK TUBA1B TUBA1C TUBB4B TUBG1 TUFT1 TYMS UBALD2 UBE2C UBE2S UBE2T UBR7 UGCG UHRF1 VAV3 VGLL3 VSIR WDHD1 WDR4 WDR62 WDR76 WNT2 WNT5A WNT9A WRAP53 WWC1 XDH XRCC2 XRCC3 ZGRF1 ZNF367 ZNF396 ZNF425 ZNF695 ZNF90 ZSCAN31 ZWILCH ZWINT
Column: 41598_2022_26217_MOESM2_ESM.xlsx-DEgenes_FGF2-EV_FGF2-EV_Ab-Unnamed_1
Caption: To investigate the effect of FGF**2**  Supplementary Information 2

Genes (679): ABCA10 ABCA5 ABTB3 ACAN ACKR3 ACOT7 ACSS1 ACTA2 ACTC1 ACVR1C ACVR2A ADAMTS1 ADAMTS5 ADAMTS9 ADGRD1 ADH1B ADM ADM2 ADRA2A ADRB2 ADTRP AFF3 AJUBA ALPK2 ANKRD30BL ANLN ANP32E APOBEC3B APOLD1 ARHGAP11A ARHGAP19 ARHGAP26 ARHGAP28 ARHGEF39 ARID5B ARL4C ARL6IP1 ARL6IP6 ASF1B ASPM ASPN ASS1 ATAD2 ATAD5 ATP5ME ATP6V1G2 AURKA AURKB B3GALT2 BAMBI BARD1 BCL11A BIRC5 BLM BMAL2 BORA BRCA1 BRCA2 BRI3BP BRINP1 BRIP1 BTBD19 BTG3 BUB1 BUB1B BUB3 C11orf87 C18orf54 C1QTNF2 C1RL C1orf198 C21orf58 C2orf69 C4orf46 C5orf34 C9orf40 CALD1 CAMK4 CCDC102B CCDC15 CCDC150 CCDC170 CCDC18 CCDC34 CCDC77 CCL2 CCN4 CCN5 CCNA2 CCNB1 CCNB2 CCNE2 CCNF CCP110 CDC20 CDC25A CDC25C CDC45 CDC6 CDC7 CDCA2 CDCA3 CDCA4 CDCA5 CDCA7 CDCA8 CDCP1 CDH8 CDK1 CDK2 CDKN2C CDKN2D CDKN3 CDT1 CEBPD CEMIP CENPA CENPE CENPF CENPH CENPI CENPK CENPL CENPM CENPN CENPO CENPP CENPQ CENPU CENPW CENPX CEP128 CEP131 CEP152 CEP55 CEP78 CEP85 CEP97 CH25H CHAC1 CHAC2 CHAF1A CHAF1B CHTF18 CIP2A CIT CKAP2 CKAP2L CKAP5 CKS1B CKS2 CLEC3B CLIC3 CLIP3 CLN6 CLSPN CNN2 CNTRL COL13A1 COL3A1 COL4A5 COL5A1 COL5A2 CPB1 CPEB1 CRISPLD2 CSE1L CXCL5 DAAM2 DAB1 DAPK1 DBF4 DBF4B DCHS2 DCK DCN DDIAS DDIT3 DDIT4 DDX11 DDX39A DEPDC1 DEPDC1B DHFR DHRS3 DIAPH3 DKK2 DLGAP5 DMC1 DNA2 DNAJC9 DNMT1 DOK6 DONSON DSN1 DTL DTYMK DUT E2F1 E2F2 E2F7 E2F8 EBF2 ECM2 ECT2 EFEMP1 EFNB2 EGR1 EGR2 EME1 EMP2 ENDOG EPHB6 EPOR ERCC6L ERI1 ESCO2 ESM1 ESPL1 ETS2 ETV1 ETV4 EXO1 EXOSC9 EZH2 F3 FABP5 FAM111A FAM111B FANCA FANCD2 FANCG FANCI FANCM FAT4 FBLIM1 FBXO32 FBXO43 FBXO5 FEN1 FGF10 FGF5 FGFR2 FHL1 FIGNL1 FIRRM FKBP5 FN3KRP FOXM1 FRAS1 G2E3 GABARAPL1 GAS2L3 GATA6 GBP1 GDF15 GEN1 GINS1 GINS2 GINS3 GINS4 GIPC2 GMNN GPC4 GPR137C GPR19 GPR37 GPRIN1 GRAMD1C GRP GSTCD GTSE1 H1-1 H1-2 H1-3 H1-4 H1-5 H2AC11 H2AC13 H2AC20 H2AC21 H2AC25 H2AX H2AZ1 H2BC11 H2BC12 H2BC13 H2BC15 H2BC18 H2BC21 H2BC26 H2BC4 H2BC5 H3C12 H3C13 H3C4 H4C3 H4C8 HAPLN3 HASPIN HAUS5 HAUS8 HELLS HJURP HLA-G HLTF HMCN1 HMGA1 HMGA2 HMGB2 HMGB3 HMGN2 HMMR HPRT1 HR HROB HYLS1 ICAM1 IFIT2 IGSF10 IL13RA2 IL16 IL6 INCENP INHBE IQGAP3 IRAG1 ITGA11 ITGB3BP ITIH5 JAG1 JPT1 JUNB KCNH1 KDM7A KIF11 KIF14 KIF15 KIF18A KIF18B KIF20A KIF20B KIF22 KIF23 KIF24 KIF26B KIF2C KIF4A KIFC1 KLF15 KLF2 KNL1 KNSTRN KNTC1 KPNA2 KRT7 LBR LIG1 LIMS2 LIN9 LMCD1 LMNB1 LMNB2 LMOD1 LPXN LRATD2 LRR1 LRRC20 LRRC32 LRRC45 LRRC8C LSM2 LURAP1L MACROD2 MAD2L1 MAN1A1 MAP7D2 MASTL MCM10 MCM2 MCM3 MCM4 MCM5 MCM6 MCM7 MCM8 MELK MEST MFSD2B MGARP MIS18A MIS18BP1 MKI67 MKX MMD MMP1 MMRN2 MND1 MPHOSPH9 MSH2 MT1M MT2A MTBP MTFR2 MXD3 MYBL1 MYBL2 MYEF2 MZT1 NASP NCAPD2 NCAPD3 NCAPG NCAPG2 NCAPH NCAPH2 NCEH1 NDC1 NDC80 NDP NDUFB8 NEDD9 NEIL3 NEK2 NEMP1 NES NETO2 NEURL1B NFKBIZ NGEF NNMT NR1D1 NSD2 NT5M NTM NUAK1 NUDT15 NUDT8 NUF2 NUP107 NUP205 NUP62 NUPR1 NUSAP1 ODAD2 OIP5 OLFML2B OLR1 OMD OPCML ORC1 ORC6 P2RX7 PABIR2 PAFAH1B3 PAQR4 PARPBP PASK PAX6 PBK PCDH7 PCDHGC4 PCLAF PCNA PDE1C PDE3A PDE5A PDGFA PDGFD PEAR1 PET100 PHACTR3 PHF19 PHF7 PIM2 PIMREG PIR PKIA PKMYT1 PKN3 PLAC8 PLAT PLK1 PLK4 PLXDC2 PLXNC1 PM20D2 POC1A PODNL1 PODXL POLA1 POLA2 POLD1 POLE POLE2 POLQ PRC1 PRICKLE1 PRIM1 PRKG2 PRKN PRR11 PRRX1 PSMC3IP PSRC1 PTGER2 PTTG1 PTX3 RAB38 RAB39B RABGAP1 RACGAP1 RAD18 RAD21 RAD51 RAD51AP1 RAD51B RAD54B RAD54L RANBP1 RANGAP1 RASGRP3 RBL1 RECQL4 REEP4 REXO5 RFC2 RFC3 RFC4 RFC5 RFWD3 RGS20 RHEBL1 RHOB RHOBTB1 RHOBTB3 RHOJ RIBC2 RMI2 RNASEH2A RNF144B RNF150 RNF41 RPA3 RPL21 RPL26 RPS6KA5 RRM1 RRM2 RTKN2 RTTN RUMY2 RUMY4 SAC3D1 SACK1D SAPCD2 SATB1 SCARA3 SDC1 SELENOM SEMA3D SERPINB2 SERPINH1 SFRP2 SGCD SGCG SGO1 SGO2 SH3TC2 SHCBP1 SHMT1 SIPA1L2 SKA1 SKA2 SKA3 SLC25A10 SLC25A40 SLC29A1 SLCO4A1 SLF1 SMC2 SMC4 SORBS2 SPAG5 SPARC SPC24 SPC25 SPIN4 SRGAP3 SSX2IP STARD8 STIL STMN1 STRIP2 SULF2 SUV39H1 SYNE2 SYNPO2 SYT7 TACC3 TAFA5 TAX1BP3 TCF19 TCP11L2 TDP1 TEDC1 TEDC2 TEK TEX30 TGM2 THAP10 THBD THEM6 THRB TICRR TIMELESS TIPE1 TJP2 TK1 TM4SF1 TMEM106C TMEM107 TMEM150A TMEM158 TMEM176B TMEM97 TMPO TMT1A TNFSF18 TOP2A TPD52L1 TPX2 TRAIP TRAPPC6A TRIB3 TRIM59 TRIP13 TROAP TSC22D3 TTF2 TTK TUBA1C TUBB2B TUBB4B TUBG1 TUFT1 TYMS UBE2C UBE2S UBE2T UBR7 UGCG UNC5B USP1 VGLL3 VRK1 VSIR WDHD1 WDR62 WDR76 WNT5A WRAP53 WWC1 XDH XRCC2 XRCC3 YPEL2 ZGRF1 ZHX2 ZNF367 ZNF396 ZNF492 ZNF695 ZNF714 ZNF724 ZNF726 ZNF730 ZWILCH ZWINT
Column: 41598_2022_26217_MOESM2_ESM.xlsx-DEgenes_CTL_FGF2-Differentially_expressed_genes_when_comparing_FGF2_to_untrerated_CTL
Caption: To investigate the effect of FGF**2**  Supplementary Information 2

Genes (701): ABCA10 ABCA5 ABTB3 ACAN ACKR3 ACOT7 ACSS1 ACTA2 ACTC1 ACVR1C ACVR2A ADAMTS1 ADAMTS5 ADAMTS9 ADGRD1 ADH1B ADM ADM2 ADRA2A ADRB2 ADTRP AFF3 AJUBA ALPK2 ANKRD30BL ANLN ANP32E APOBEC3B APOLD1 ARHGAP11A ARHGAP11B ARHGAP19 ARHGAP26 ARHGAP28 ARHGEF39 ARID5B ARL4C ARL6IP1 ARL6IP6 ASF1B ASPM ASPN ASS1 ATAD2 ATAD5 ATP5ME ATP6V1G2 AURKA AURKB B3GALT2 BAMBI BARD1 BCL11A BIRC5 BLM BMAL2 BORA BRCA1 BRCA2 BRI3BP BRINP1 BRIP1 BTBD19 BTG3 BUB1 BUB1B BUB3 C11orf87 C18orf54 C1QTNF2 C1RL C1orf198 C21orf58 C2orf69 C4orf46 C5orf34 C9orf40 CALD1 CAMK4 CCDC102B CCDC15 CCDC150 CCDC170 CCDC18 CCDC34 CCDC77 CCL2 CCN4 CCN5 CCNA2 CCNB1 CCNB2 CCNE2 CCNF CCP110 CDC20 CDC25A CDC25C CDC45 CDC6 CDC7 CDCA2 CDCA3 CDCA4 CDCA5 CDCA7 CDCA8 CDCP1 CDH8 CDK1 CDK2 CDKN2C CDKN2D CDKN3 CDT1 CEBPD CEMIP CENPA CENPE CENPF CENPH CENPI CENPK CENPL CENPM CENPN CENPO CENPP CENPQ CENPU CENPW CEP128 CEP152 CEP55 CEP78 CEP85 CEP97 CH25H CHAC1 CHAC2 CHAF1A CHAF1B CHTF18 CIP2A CIT CKAP2 CKAP2L CKAP5 CKS1B CKS2 CLEC3B CLIC3 CLIP3 CLN6 CLSPN CNN2 CNTRL COL13A1 COL3A1 COL4A5 COL5A1 COL5A2 CPB1 CPEB1 CRISPLD2 CSE1L CXCL5 DAAM2 DAB1 DAPK1 DBF4 DBF4B DCHS2 DCK DCN DDIAS DDIT3 DDIT4 DDX11 DDX39A DEPDC1 DEPDC1B DHFR DHRS3 DIAPH3 DKK2 DLGAP5 DMC1 DNA2 DNAJC9 DNMT1 DOK6 DONSON DSN1 DTL DTYMK DUT E2F1 E2F2 E2F7 E2F8 EBF2 ECM2 ECT2 EFEMP1 EFNB2 EGR1 EGR2 EME1 EMP2 ENDOG EPHB6 EPOR ERCC6L ERI1 ESCO2 ESM1 ESPL1 ETS2 ETV1 ETV4 EXO1 EXOSC9 EZH2 F3 FABP5 FAM111A FAM111B FANCA FANCD2 FANCG FANCI FANCM FAT4 FBLIM1 FBXO32 FBXO43 FBXO5 FEN1 FGF10 FGF5 FGFR2 FHL1 FIGNL1 FIRRM FKBP5 FN3KRP FOXM1 FRAS1 G2E3 GABARAPL1 GAS2L3 GATA6 GBP1 GDF15 GEN1 GINS1 GINS2 GINS3 GINS4 GIPC2 GMNN GPC4 GPR137C GPR19 GPR37 GPRIN1 GRAMD1C GRP GSTCD GTSE1 H1-1 H1-2 H1-3 H1-4 H1-5 H2AC11 H2AC12 H2AC13 H2AC14 H2AC15 H2AC16 H2AC20 H2AC21 H2AC25 H2AC4 H2AC8 H2AX H2AZ1 H2BC11 H2BC12 H2BC13 H2BC14 H2BC15 H2BC17 H2BC18 H2BC21 H2BC26 H2BC3 H2BC5 H2BC9 H3C1 H3C10 H3C11 H3C12 H3C13 H3C2 H3C3 H3C4 H3C6 H3C7 H3C8 H4C1 H4C12 H4C13 H4C2 H4C3 H4C4 H4C5 H4C8 HAPLN3 HASPIN HAUS5 HAUS8 HELLS HJURP HLA-G HLTF HMCN1 HMGA1 HMGA2 HMGB2 HMGB3 HMGN2 HMMR HPRT1 HR HROB HYLS1 ICAM1 IFIT2 IGSF10 IL13RA2 IL16 IL6 INCENP INHBE IQGAP3 IRAG1 ITGA11 ITGB3BP ITIH5 JAG1 JPT1 JUNB KCNH1 KDM7A KIF11 KIF14 KIF15 KIF18A KIF18B KIF20A KIF20B KIF22 KIF23 KIF24 KIF26B KIF2C KIF4A KIFC1 KLF15 KLF2 KNL1 KNSTRN KNTC1 KPNA2 KRT7 LBR LIG1 LIMS2 LIN9 LMCD1 LMNB1 LMNB2 LMOD1 LPXN LRATD2 LRR1 LRRC20 LRRC32 LRRC45 LRRC8C LSM2 LURAP1L MACROD2 MAD2L1 MAN1A1 MAP7D2 MASTL MCM10 MCM2 MCM3 MCM4 MCM5 MCM6 MCM7 MCM8 MELK MEST MFSD2B MGARP MIS18A MIS18BP1 MKI67 MKX MMD MMP1 MMRN2 MND1 MPHOSPH9 MSH2 MT1M MT2A MTBP MTFR2 MXD3 MYBL1 MYBL2 MYEF2 MZT1 NASP NCAPD2 NCAPD3 NCAPG NCAPG2 NCAPH NCAPH2 NCEH1 NDC1 NDC80 NDP NDUFB8 NEDD9 NEIL3 NEK2 NEMP1 NES NETO2 NEURL1B NFKBIZ NGEF NNMT NR1D1 NSD2 NT5M NTM NUAK1 NUDT15 NUDT8 NUF2 NUP107 NUP205 NUP62 NUPR1 NUSAP1 ODAD2 OIP5 OLFML2B OLR1 OMD OPCML ORC1 ORC6 P2RX7 PABIR2 PAFAH1B3 PAQR4 PARPBP PASK PAX6 PBK PCDH7 PCDHGC4 PCLAF PCNA PDE1C PDE3A PDE5A PDGFA PDGFD PEAR1 PET100 PHACTR3 PHF19 PHF7 PIM2 PIMREG PIR PKIA PKMYT1 PKN3 PLAC8 PLAT PLK1 PLK4 PLXDC2 PLXNC1 PM20D2 POC1A PODNL1 PODXL POLA1 POLA2 POLD1 POLE POLE2 POLQ PRC1 PRICKLE1 PRIM1 PRKG2 PRKN PRR11 PRRX1 PSMC3IP PSRC1 PTGER2 PTTG1 PTX3 RAB38 RAB39B RABGAP1 RACGAP1 RAD18 RAD21 RAD51 RAD51AP1 RAD51B RAD54B RAD54L RANBP1 RANGAP1 RASGRP3 RBL1 RECQL4 REEP4 RFC2 RFC3 RFC4 RFC5 RFWD3 RGS20 RHEBL1 RHOB RHOBTB1 RHOBTB3 RHOJ RIBC2 RMI2 RNASEH2A RNF144B RNF150 RNF41 RPA3 RPL21 RPL26 RPS6KA5 RRM1 RRM2 RTKN2 RTTN RUMY2 RUMY4 SAC3D1 SACK1D SAPCD2 SATB1 SCARA3 SDC1 SELENOM SEMA3D SERPINB2 SERPINH1 SFRP2 SGCD SGCG SGO1 SGO2 SH3TC2 SHCBP1 SHMT1 SIPA1L2 SKA1 SKA2 SKA3 SLC25A10 SLC25A40 SLC29A1 SLCO4A1 SLF1 SMC2 SMC4 SORBS2 SPAG5 SPARC SPC24 SPC25 SPIN4 SRGAP3 SSX2IP STARD8 STIL STMN1 STRIP2 SULF2 SUV39H1 SYNE2 SYNPO2 SYT7 TACC3 TAFA5 TAX1BP3 TCF19 TCP11L2 TDP1 TEDC1 TEDC2 TEK TEX30 TGM2 THAP10 THBD THEM6 THRB TICRR TIMELESS TIPE1 TJP2 TK1 TM4SF1 TMEM106C TMEM107 TMEM150A TMEM158 TMEM176B TMEM97 TMPO TMT1A TNFSF18 TOP2A TPD52L1 TPX2 TRAIP TRAPPC6A TRIB3 TRIM59 TRIP13 TROAP TSC22D3 TTF2 TTK TUBA1C TUBB2B TUBB4B TUBG1 TUFT1 TYMS UBE2C UBE2S UBE2T UBR7 UGCG UHRF1 UNC5B USP1 VGLL3 VRK1 VSIR WDHD1 WDR62 WDR76 WNT5A WRAP53 WWC1 XDH XRCC2 XRCC3 YPEL2 ZGRF1 ZHX2 ZNF367 ZNF396 ZNF492 ZNF695 ZNF714 ZNF724 ZNF726 ZNF730 ZWILCH ZWINT
Column: 41598_2022_26217_MOESM2_ESM.xlsx-DEgenes_CTL_FGF2-Unnamed_1
Caption: To investigate the effect of FGF**2**  Supplementary Information 2

Paper: PMC9780220 (part 2 of 2)
